Paper: PMC9355805
Gene lists read by software from the paper's tables and supplementary files (Rummagene). Names were converted to human gene symbols, whatever the organism studied; row order is not kept.

Column: oyac003.nxml--Unnamed_0
Caption: .0068, VEGF-R3 (P = .0068), ICAM-1 (P = .0342), and TGF-b1 (P = .0425) (**Table 2**)  Biomarker levels at baseline and post-treatment. Fold change (post-chemo/baseline) was calculated for each patient and averagedAng2BMP9CD73GP130HGFICAM1IL6IL6ROPNPDGFAAPDGFBBPlGFSDF1TGFb1TGFb2TGFbR3TIMP1TSP2VCAM1VEGFVEGFCVEGFDVEGFR1VEGFR2VEGFR3
Genes (17): CXCL12 FLT1 FLT4 GDF2 HGF ICAM1 IL6 IL6R KDR NT5E SPP1 THBS2 TIMP1 VCAM1 VEGFA VEGFC VEGFD
